Gene lists read by software from the paper's tables and supplementary files (Rummagene). Names were converted to human gene symbols, whatever the organism studied; row order is not kept.

Genes (1153): A2ML1 AAK1 AAR2 AASDH ABCA3 ABCA7 ABCB9 ABCC1 ABCG2 ABCG4 ABL1 ABR ACAN ACE ACIN1 ACOT11 ACSF3 ACTA2 ACTN1 ACTR2 ADAM12 ADAM19 ADAM22 ADAM23 ADAMTS12 ADAMTS3 ADAMTS4 ADAMTS7 ADCY6 ADD1 ADIPOQ ADNP2 AEBP1 AFF1 AGAP1 AGAP2 AGL AGMO AGRN AHCYL2 AHRR AKAP9 AKIP1 AKT2 ALDH4A1 ALKBH7 AMOT AMOTL1 ANAPC1 ANAPC4 ANGEL2 ANKHD1 ANKRD24 ANO1 ANTXR1 ANTXR2 AP1G2 AP2A2 APAF1 APBA1 APOA1 APOBEC2 APOO AQP11 ARFGAP3 ARFGEF3 ARFRP1 ARHGAP25 ARHGAP32 ARHGAP39 ARHGEF11 ARHGEF15 ARHGEF19 ARHGEF37 ARID1B ARID2 ARID4B ARL3 ARMC12 ARMC2 ARMC5 ARMC9 ARMH3 ARPC4 ASAH1 ASAP2 ASAP3 ASB13 ASPA ASPH ASPNAT ASTN1 ASXL3 ATAT1 ATF3 ATG4B ATG4D ATN1 ATP10B ATP13A2 ATP1A4 ATP2A3 ATP2B3 ATP9A ATRN ATXN2 AXIN2 B2M BAG6 BAIAP2 BCAT2 BCL9 BEND7 BLTP3B BMAL1 BMI1 BMP6 BNC2 BORCS8 BPTF BRAF BRD4 BRF1 BROX BRWD1 BSPRY BUD13 C19orf53 C1RL C1orf21 C6orf132 C6orf89 CABIN1 CACNA1S CACNA2D2 CACNB2 CACNB3 CADPS2 CALD1 CAMK2G CAPN2 CARHSP1 CARMIL2 CASP1 CASP7 CBL CCDC102A CCDC12 CCDC14 CCDC142 CCDC171 CCDC22 CCDC51 CCDC80 CCDC85A CCDC88A CCN2 CCN3 CCNF CCS CD34 CD3D CD3E CD5 CD86 CDC16 CDC25B CDC42EP4 CDH11 CDH3 CDK12 CEBPB CEP164 CEP295 CERS2 CFAP46 CFAP74 CHCHD5 CHD3 CHD8 CHLSN CHRDL1 CHRNB1 CHST11 CHST13 CIAPIN1 CIC CILP CILP2 CKM CLCN2 CLCN7 CLEC16A CLIC5 CLNS1A CLPTM1L CLTC CMIP CNN3 CNOT1 CNOT3 CNP CNPPD1 CNTN1 COBLL1 COG4 COL11A2 COL12A1 COL14A1 COL18A1 COL1A1 COL21A1 COL22A1 COL28A1 COL4A6 COL5A2 COL6A3 COMMD6 COMT COPG1 COXFA4L2 CPED1 CPSF4 CPXM1 CPZ CREBBP CRIP3 CROCC CROT CRTC1 CSNK1G2 CSNK1G3 CSPP1 CSTPP1 CTBP1 CTDP1 CTSB CUL7 CUL9 CUX1 CXCL14 CYB561D1 CYP1A1 CYP27A1 DAB2IP DAP DAPK2 DAZAP2 DCAF6 DCLK1 DCLK2 DCLRE1A DCP1A DCTN4 DCUN1D2 DCX DDI2 DDIT4 DDX4 DEDD2 DEF8 DENND1A DENND2A DERA DESI2 DGKZ DHX37 DHX38 DICER1 DIS3L2 DKK3 DLG2 DLG4 DLGAP4 DLK1 DMTN DNAH9 DNAJB1 DNAJB2 DNAJB6 DNAJC7 DNASE1L3 DNM1 DNM2 DNMT1 DNTTIP1 DOCK3 DOCK9 DPP3 DRD3 DTL DUOX2 DUSP1 DUSP16 DUSP4 DVL3 DYNC1LI2 DZANK1 E2F3 EBF3 ECHDC2 ECM1 EDEM2 EEF1D EFCAB11 EFEMP2 EFR3B EFS EGR1 EHD1 EIF2AK3 EIF2B2 ELK4 ELOVL2 EML1 EML3 EMP3 ENAH ENG ENOPH1 ENPP1 ENTPD6 ENTPD8 EP300 EP400 EPB41 EPB41L2 EPHB2 EPN2 EPS15L1 ERBIN ERI3 ESPL1 ESR1 ETFA ETS1 ETV4 EVI5L EWSR1 EXD3 EXO5 EXOC7 EXOSC10 EYA3 FADS2 FAM110C FAM114A1 FAM120B FAM193B FAM3A FAM50A FARP1 FARP2 FASN FAXC FBLN2 FBLN5 FBN1 FBXL12 FBXO22 FBXO24 FCGR1A FCN2 FES FFAR2 FGD5 FGF18 FGFR3 FGFRL1 FHL1 FHL3 FHOD1 FIRRM FIZ1 FLNC FLRT1 FLT4 FMNL2 FMO4 FN1 FNIP1 FOS FOSB FOXJ3 FRAS1 FREM2 FRMD4A FRMD4B FSTL1 FURIN FXR1 FYCO1 FZD2 GABARAPL2 GAK GALK2 GALNT18 GALNT2 GAPVD1 GAREM2 GAS6 GBF1 GDI2 GEMIN4 GFRA2 GIPC1 GIT2 GJC1 GLI3 GLIS3 GNAI2 GNAT1 GNB1 GOLM2 GPR161 GPR183 GPS1 GPX7 GRB10 GRIPAP1 GRM4 GRM8 GSE1 GSN GSTA4 GTF3C2 GTPBP1 GYS1 GZMH H6PD HACL2 HDAC10 HDC HECTD4 HES4 HEXIM2 HHAT HIF3A HIPK2 HIVEP1 HIVEP2 HLCS HMBS HNRNPA3 HNRNPH1 HNRNPR HRAS HS3ST6 HSD17B1 HSF5 HSP90AA1 HSPA6 HSPA8 HSPG2 HUNK HYAL1 IBA57 ID4 IFT38 IFT88 IGDCC4 IGF1R IGF2BP2 IGFBP5 IGFBP7 IGSF10 IK IKZF3 IL17B IL21R ILDR2 ING4 INPP5B INSYN1 INTS11 INTS6L IQCE IQSEC1 IQSEC2 IRF1 IRS1 ITGA9 ITGAE ITGAL ITGAM ITPR1 IZUMO4 JARID2 JMJD4 JMY KANK1 KANSL3 KAZALD1 KAZN KCNG1 KCNH3 KCNJ5 KCNK5 KCNQ1 KCNQ5 KCNS1 KCP KDM6B KIAA0825 KIAA0930 KIF17 KIF1A KIF1B KIF5A KIRREL1 KLF7 KLHL27 KLHL31 KLKB1 KMO KMT2B KMT2C KREMEN1 KY L1CAM LAMA1 LAMA3 LAMB2 LAMC3 LARGE2 LDB3 LDHD LEKR1 LGALS1 LGALS8 LHFPL5 LIPA LMNA LMNB2 LMOD1 LPCAT3 LRATD2 LRCH4 LRFN2 LRFN5 LRP10 LRP3 LRP5 LRPAP1 LRRC4 LRRK1 LSAMP LSS LTBP1 LTBP2 MACF1 MAD1L1 MAF MAGEL2 MAL MAML2 MAMLD1 MAN2A1 MAN2B2 MAP1A MAP2 MAP2K3 MAP2K7 MAP3K8 MAP4 MAP4K3 MAPK9 MAPRE2 MARCHF1 MARK2 MASP1 MAST2 MAST3 MAU2 MAX MBD1 MBD6 MCAM MCM2 MCM4 MCM5 MCOLN1 MDGA1 MDM2 MDM4 MEA1 MED12 MED12L MED14 MED15 MED16 MED24 MEIS1 MET METTL1 METTL26 MFGE8 MGAT4A MIB1 MICU3 MID2 MIER1 MINDY1 MITF MLLT10 MME MMP14 MMRN2 MOCS1 MOSPD3 MPV17 MRPL28 MRRF MRTFA MSANTD3-TMEFF1 MSTO1 MTA1 MTFR1 MTG2 MTHFR MTOR MTPN MX1 MXRA8 MYO10 MYO1C MYO1G MYO7A MYO7B MYO9B MYOF NADK NAGLU NANOS1 NASP NAV2 NBN NCAPD2 NCAPH NCKAP5L NEDD9 NEIL2 NEO1 NEU3 NEURL1 NEURL4 NFATC1 NFATC2IP NFATC4 NFIC NFILZ NFKBID NFS1 NFYC NHSL1 NHSL3 NICN1 NID1 NID2 NLE1 NLRC5 NOL3 NOL4L NOS2 NOX4 NPEPPS NPTX1 NPTXR NPY1R NR2C2 NR2F1 NR2F2 NR4A1 NRARP NRDC NRF1 NRP1 NRP2 NRTN NT5DC2 NTN5 NUMA1 ODAD4 OLFML2A OPN4 OSR2 OXR1 OXSR1 P3H1 P4HA1 PAQR5 PARD6B PARP3 PATJ PBX1 PBXIP1 PCCA PCDH1 PCDHAC2 PCED1B PCLO PCM1 PDE5A PDGFRB PDP1 PDPK1 PDS5A PEA15 PER1 PGAP2 PGLS PGM5 PHC2 PHF12 PHF21A PHLDB1 PHLPP1 PI4KA PICK1 PIEZO2 PIK3C2B PIK3R1 PIKFYVE PIP4K2B PIP5KL1 PITPNM3 PKN3 PKP4 PLA1A PLA2R1 PLAGL1 PLCE1 PLCG1 PLCH2 PLD2 PLD3 PLEC PLEKHA4 PLEKHA8 PLEKHD1 PLEKHG3 PLEKHG4 PLEKHG5 PLEKHG6 PLK4 PLXDC1 PLXNA1 PNRC2 POLR2A POLR3B POLR3E PORCN POU2F2 PPARGC1A PPM1E PPP1R12A PPP2R5D PPP3R1 PPP5C PRAM1 PRDM11 PRDX5 PREX2 PRKG1 PRMT5 PROS1 PRP4K PRPF19 PRPF31 PRPF40A PRPF8 PRR16 PRRC2A PRRC2B PRRT1B PRSS12 PSMD13 PSME1 PSMF1 PTCH1 PTCH2 PTH1R PTK2 PTK7 PTP4A2 PTP4A3 PTPN12 PTPN13 PTPN23 PTPRM PTPRS PXDN PXK PXN PXYLP1 QRICH1 QSER1 QSOX1 R3HDM2 RAB18 RAB1B RAB31 RAB35 RAB3IL1 RAB40B RAF1 RAI2 RALGAPB RALGPS1 RANBP10 RANBP2 RARA RASGEF1C RASGRP2 RASGRP4 RBFOX2 RBM10 RBM25 RBM3 RC3H2 RELN REM1 RENBP REST REV1 RFNG RFX5 RFX7 RGS16 RGS6 RGS9 RGSL1 RHBDF1 RHOF RIC1 RICTOR RILPL1 RING1 RMP64 RNF111 RNF207 RNF220 ROBO1 RPAP1 RPH3AL RPL10 RPL36AL RPL38 RPP40 RPRD1A RPRD2 RPS6KA1 RPS6KL1 RPTOR RPUSD1 RRBP1 RUFY1 RUFY3 RUNX1 RUNX2 RUSC2 RUVBL2 RXRA S100A1 S1PR4 S1PR5 SACK1E SAE1 SAMD4A SARDH SASH1 SCAF4 SCAF8 SCD SCFD1 SCN3A SCN4A SCN5A SEC13 SEC31B SEC63 SECISBP2L SELENOO SEMA4F SEPHS1 SEPTIN7 SERINC5 SERPINB6 SETD1A SFXN1 SGSM2 SH2D1A SH3GL1 SH3YL1 SHLD2 SIAE SIK3 SIN3A SINHCAF SIPA1L1 SIPA1L2 SKIDA1 SLAIN2 SLC10A3 SLC12A5 SLC12A7 SLC16A10 SLC16A13 SLC18B1 SLC22A16 SLC24A3 SLC25A11 SLC25A4 SLC27A4 SLC29A1 SLC2A6 SLC34A2 SLC35A2 SLC36A1 SLC39A14 SLC41A3 SLC43A3 SLC44A2 SLC4A7 SLC5A10 SLC66A2 SLC6A9 SLC75A1 SLC7A5 SLC9A1 SLCO2B1 SLFN14 SLIT3 SLMAP SMAD1 SMARCB1 SMG7 SMIM5 SMOC1 SMPD4 SMTN SMURF1 SNAP47 SND1 SNPH SNRK SNRPD2 SNX27 SPART SPATS2L SPEN SPRED2 SPRING1 SPRY4 SPTBN4 SQSTM1 SRCIN1 SRGAP3 SRPK2 SRRM2 SSBP2 SSBP4 SSR4 ST3GAL6 STAG1 STAMBP STIM1 STRADA STX18 STXBP6 SULF1 SULT1C2 SUN1 SURF1 SVEP1 SYNRG SYT7 SYTL5 TACC2 TADA2A TAF5L TAF9 TANC2 TARDBP TBC1D10C TBC1D31 TBC1D9B TBX18 TBX21 TBXA2R TCF25 TCF3 TCIRG1 TENM3 TET2 TET3 TEX10 TEX12 TFCP2 TFDP2 TFRC TGFB1I1 TGFBR3 THBS3 THEM6 THSD1 THSD4 THSD7A TLN1 TMCC1 TMEM145 TMEM184A TMEM200A TMEM214 TMEM216 TMEM245 TMEM39B TMEM44 TMEM53 TMEM63A TMEM68 TMEM87B TMEM94 TMEM9B TNC TNFAIP8 TNFSF12 TNK1 TNK2 TNRC6B TNS1 TNS2 TNXB TPM1 TPM4 TRAF2 TRAK1 TRAPPC14 TRERF1 TRIM28 TRIM3 TRIM33 TRIM37 TRIM4 TRIM56 TRIM66 TRIM8 TRIOBP TRIP12 TRMT10A TRMT1L TRPV4 TSC2 TSEN34 TSHZ3 TSPAN18 TSPAN4 TSPYL2 TTC3 TTC31 TTC38 TTC8 TTLL5 TTYH2 TUB TUBG1 TUBGCP4 TUT4 TWF2 TXNRD1 TYK2 U2AF2 UBA6 UBAP2L UBE2H UBE2L6 UGGT2 UHMK1 UHRF1 UMODL1 UNK USE1 USP46 USP7 VASH1 VASH2 VEGFA VIPR1 VLDLR VPS13B VPS26B VPS53 VWA5A VWCE WASHC1 WBP1L WDR43 WDR44 WIPI2 WNT2 WNT2B WNT5B WSCD2 WWOX XPO7 XRCC3 XRRA1 YEATS2 YJU2B YKT6 YLPM1 ZAP70 ZBTB20 ZBTB22 ZC3H4 ZC3H8 ZDHHC18 ZDHHC20 ZDHHC3 ZFAND2B ZFHX3 ZFHX4 ZFP64 ZFYVE27 ZIC4 ZKSCAN2 ZMIZ1 ZNF135 ZNF207 ZNF217 ZNF260 ZNF3 ZNF333 ZNF335 ZNF341 ZNF407 ZNF436 ZNF438 ZNF444 ZNF451 ZNF484 ZNF496 ZNF512B ZNF524 ZNF592 ZNF644 ZNF646 ZNF658 ZNF691 ZNF800 ZNF831 ZNF84 ZNF879
Column: Table7.xlsx-Sheet1-Unnamed_2

Genes (737): AACS AAK1 ABCA1 ABCB8 ABCC5 ABCC9 ABCG4 ABL1 ABLIM2 ABLIM3 ACAD10 ACAD11 ACADS ACADVL ACAT2 ACIN1 ACOX3 ACSF3 ACTR2 ACTR3 ADAM15 ADAM22 ADAM23 ADAMTS14 ADCY6 ADGRB1 ADGRG1 AFF1 AGAP2 AGPS AGRN AGT AIFM3 AIMP2 AKR1C2 ALDH1A2 ALDH4A1 ALDH5A1 ALDH7A1 AMPD2 ANAPC1 ANKEF1 ANKRD12 ANO9 ANTXR2 APBA1 AQP11 ARAP1 ARFGAP2 ARHGAP12 ARHGAP25 ARHGAP31 ARHGEF26 ARHGEF3 ARID2 ARL3 ARNT ARPC2 ARPC4 ARRB1 ARRDC1 ASB5 ASPDH ASPNAT ASXL1 ATG7 ATOSA ATP13A2 ATP2A2 ATP2B4 ATP5F1A ATP6V1G1 ATP6V1H ATP9A ATXN2L B2M BAG6 BCKDK BCL2L13 BCL9L BCLAF1 BEND7 BLVRA BMPR2 BPTF BRD4 BRD8 BRPF3 BRWD1 BSN C12orf43 C19orf53 C1orf115 C21orf91 CABIN1 CADM1 CADPS2 CALD1 CAMK2D CAND1 CANX CAPN2 CARS2 CAT CBL CCDC12 CCDC50 CCDC62 CCDC93 CCNT1 CCNY CD79A CDC42EP4 CDCA5 CELSR3 CFAP70 CHAD CHD1 CHD3 CHD6 CHD8 CHLSN CLASP1 CLEC16A CLSTN3 CMTM7 CNN2 CNOT1 CNOT3 CNOT6L COASY COL11A1 COL14A1 COL4A2 COL6A3 COLGALT1 COMP COMT COPG2 CORO2B COX18 CPSF3 CPSF4 CREBBP CRIP2 CRTAC1 CRTC1 CRYL1 CSNK1D CSPG4 CTDP1 CTNNA1 CTNNB1 CTNNBL1 CTTNBP2 CXCL12 CYP20A1 DAPK2 DAZAP1 DAZAP2 DCAF8 DCP1A DDIT4 DDX31 DDX54 DDX56 DDX6 DEF8 DENND1A DEPP1 DERA DES DEUP1 DGKD DHCR24 DHTKD1 DIAPH2 DKK3 DLG4 DLGAP3 DNAJA4 DNAJB2 DNAJB6 DNMBP DPP9 DRAP1 DSN1 DST DUSP16 DUSP4 DVL2 DYRK1A DZANK1 E2F1 E2F2 E2F3 ECHDC2 ECSIT EDAR EEPD1 EFNA1 EHHADH EIF2AK3 EIF2B3 EIF3J ELOB ELP1 ELP2 EMB EMC2 EMC7 EML2 ENOX1 ENSA ENTPD8 EPB41 EPB41L2 EPB41L3 EPHX2 ERCC2 ESRRA EWSR1 EXO1 EXOC7 EXOSC10 EYA3 FAABTP FAM50A FARP2 FASN FBRSL1 FBXL19 FBXO30 FBXO32 FBXO39 FBXO6 FCGR1A FGF18 FGFRL1 FIZ1 FNBP1 FNIP1 FNIP2 FOSB FXR1 FYCO1 GABBR1 GADD45B GAK GALNT2 GAS2L2 GATB GATM GBE1 GCAT GCN1 GEMIN5 GFM1 GGT5 GIT1 GLMN GMFG GNB1 GNL1 GOLGA3 GOLGB1 GOLIM4 GORASP2 GPR153 GPR176 GPR61 GPRASP2 GPS1 GRIPAP1 GTF2I GTPBP8 GUCD1 GYS1 H6PD HACL1 HACL2 HDAC9 HECTD4 HERC1 HES4 HGS HIF1A HIF1AN HIVEP1 HNRNPH1 HOXA10 HOXA5 HS1BP3 HSP90AA1 HSPG2 HUWE1 HVCN1 HYOU1 ICAM2 IFT54 IGFBP7 IHO1 IK IKBKG ING4 INPP5K INSIG1 INTS1 INTS11 INTS6 IPO13 IPO4 IPO8 IQGAP2 IQSEC1 IRF5 IRS1 ITGA2B ITGAM ITGAV ITIH3 ITSN1 JAKMIP3 JARID2 JMJD8 KANK1 KANK2 KCNQ1 KIAA1549 KIF17 KIF3C KLF15 KLHDC10 KLHDC4 KLHL25 KLHL29 KLHL5 KMO KMT2C KNDC1 LENG8 LGALS8 LHX6 LIG1 LIPA LPIN2 LRP10 LYNX1 LYPLAL1 LYST LZTFL1 MACROD1 MAD1L1 MAGI1 MAML2 MAN1C1 MAP2 MAP2K5 MAP3K8 MAP4 MAPK9 MAPRE2 MARCHF6 MARK4 MAU2 MCOLN1 MDC1 MEAF6 MED15 MED23 MED24 MED8 METTL25 MFHAS1 MID2 MKRN1 MLLT10 MLLT3 MMP14 MOCS1 MORN1 MRPS18A MRPS22 MSH6 MSRB3 MTA1 MTMR14 MVD MYOF MYORG NADK NASP NCAPD2 NCK1 NDFIP2 NDUFA9 NDUFAF2 NDUFB2 NDUFV2 NEDD4L NEDD9 NEK10 NELFCD NEO1 NEURL1 NFATC1 NFATC2 NFKBID NFYC NID1 NIN NINL NIT1 NKD1 NOL11 NOS2 NOS3 NPL NRF1 NRN1L NSMCE1 NUCB1 NUDT3 NUP153 NUPR1 NYNRIN OAF OLFML2A OPCML OXR1 P3H4 P4HA1 PABIR2 PARD3 PARD3B PASK PATJ PATL1 PCDH1 PCLO PCM1 PDCD4 PDE4DIP PDGFRB PDLIM5 PDPK1 PDPR PDS5B PEX5 PFKFB4 PHETA1 PHLDB1 PIGT PIK3AP1 PIKFYVE PIP5KL1 PITRM1 PKMYT1 PKN3 PLA2G4B PLBD2 PLD3 PLD4 PLEKHD1 PLEKHG3 PLEKHG5 PLEKHJ1 PLK3 PLXNA1 PM20D2 PNPO POLE POLR1B POLR2H PPARGC1B PPFIA1 PPFIBP1 PPP1R12A PPP1R13B PPP1R18 PPP1R35 PPP2R1B PPP2R5D PPP3CA PRC1 PRCP PRDM16 PRDX5 PREX2 PRICKLE1 PRKCD PRKCQ PROS1 PROSER1 PRPS2 PRR16 PRSS55 PSAP PSMC3 PSMC5 PSMF1 PTCH1 PTGDS PTK2B PTK7 PTP4A2 PTPRF PXN PYCR1 PYGM QSER1 QSOX1 R3HDM2 RAB1B RAB31 RAB7A RABL6 RAP1GAP2 RASGEF1B RASIP1 RASSF4 RASSF5 RBFOX2 RBKS RBM28 RBMX RBPJ RC3H2 RCC2 RCOR2 REC8 RECK RENBP RESF1 REV1 REXO1 RFTN1 RFTN2 RGS16 RGS3 RHBDF1 RHEX RHOF RICTOR RILPL1 RING1 RNASEH2C RNF111 RNF220 RNF38 RP2 RP9 RPL28 RPL36AL RPLP2 RPP40 RPRD1A RPS20 RRBP1 RRP1B RTN4 RUFY1 RUSF1 SAE1 SAFB SALL2 SAMD4A SAMD4B SASH1 SCAMP2 SCARB1 SCN7A SCNN1A SEC22A SEC24B SEC63 SEMA3A SEMA4C SEMA6A SEMA6B SEPHS1 SERHL2 SETX SGMS1 SGTA SH2B1 SH2D3C SHMT2 SIN3B SLC12A7 SLC16A10 SLC16A13 SLC24A3 SLC25A1 SLC25A17 SLC25A35 SLC25A4 SLC26A9 SLC38A10 SLC38A8 SLC43A3 SLC4A7 SLC66A2 SLFN11 SLIT2 SMAD1 SMAP2 SMARCD2 SMG5 SMG7 SMPD4 SMYD4 SMYD5 SNCG SNED1 SNX19 SNX9 SORBS1 SORCS1 SP1 SPAG9 SPATA7 SPEN SPTBN1 SRGAP1 SRPRA SRRM2 SSUH2 ST13 STIM1 STK11IP STMN4 STOML2 STRN4 STX6 SUMO1 SUZ12 SVIL SYNE2 SYNE3 TAF13 TASOR2 TBC1D1 TBC1D17 TCF12 TCF3 TCOF1 TET2 TFB2M TGFBR3 THEM6 THOC5 THRAP3 THRSP TIMM44 TIMP3 TJAP1 TK1 TLE4 TMC8 TMED4 TMEM131 TMEM154 TMEM184A TMEM82 TMEM8B TMEM9B TNC TNFRSF11A TNFRSF1B TNRC6A TNS3 TOM1L1 TP53BP1 TPM4 TRAF3IP2 TRIM33 TRIM37 TRIT1 TRPS1 TSC2 TSEN34 TSKU TSTD2 TTC17 TTYH2 TUBG1 TUT4 TXNL1 TXNRD2 UBA7 UBAP2L UBE2H UBXN11 UGGT2 UHMK1 UPF3A USF1 UTP20 UTRN VCP VIM VPS13B VPS26B VPS50 WASHC1 WDR37 WDR44 WDR70 WFS1 WTAP WTIP XPOT YEATS2 YIPF2 YKT6 ZBTB1 ZBTB22 ZBTB38 ZC3H4 ZCCHC14 ZCCHC2 ZDHHC3 ZFP2 ZFP64 ZFTA ZFYVE19 ZHX3 ZNF197 ZNF236 ZNF362 ZNF395 ZNF410 ZNF618 ZNF622 ZNF79 ZSCAN29
Column: Table7.xlsx-Sheet1-Unnamed_7

Genes (100): ABL1 ADCY6 AGRN AKT2 APAF1 BMI1 BRAF CACNA1S CACNA2D2 CACNB2 CACNB3 CAMK2G CAPN2 CBL CDC25B CHRNB1 COL1A1 COL4A6 COL6A3 CTSB DAB2IP DDIT4 DUSP16 DUSP4 DVL3 FARP2 FGF18 FGFR3 FLNC FLT4 FNIP1 FOS GNB1 GRB10 GYS1 GZMH HRAS HSP90AA1 HSPA6 HSPA8 HSPG2 ID4 IRS1 ITGA9 ITGAL ITGAM ITPR1 JARID2 LAMA1 LAMA3 LAMB2 LAMC3 LMNA LRP5 MAP2K3 MAP2K7 MAPK9 MDM2 MEIS1 MET MTOR NFATC1 NR4A1 PDGFRB PDPK1 PHLPP1 PIK3R1 PKN3 PLCG1 PPP2R5D PPP5C PTK2 PTPN13 RAF1 RASGRP2 RASGRP4 RELN REST RICTOR RPS6KA1 RPTOR RXRA SEC13 SIPA1L1 SIPA1L2 SLC39A14 SLC7A5 STRADA TCF3 THBS3 TLN1 TNC TNXB TRAF2 TSC2 VEGFA WNT2 WNT2B WNT5B ZFHX3
Column: Table8.xlsx-Sheet1-Unnamed_1

Genes (75): AACS ABCA1 ABCB8 ABCC5 ABCC9 ABCG4 ABL1 ABLIM2 ABLIM3 ACADS ACAT2 ACOX3 ACSF3 AGAP2 ALDH4A1 ALDH5A1 ALDH7A1 ANAPC1 ARAP1 ARFGAP2 ARPC2 ARPC4 ARRB1 BMPR2 CAMK2D CANX CBL CXCL12 DNAJB2 EHHADH EIF2AK3 ELOB FASN FBXO6 GATM GIT1 HERC1 HSP90AA1 HUWE1 HYOU1 ICAM2 IQSEC1 MAN1C1 MARCHF6 NCK1 NEDD4L NFATC2 NOS2 NOS3 P4HA1 PARD3 PLXNA1 PPP3CA PTCH1 PYCR1 RAB31 RAB7A RGS3 RRBP1 RUFY1 SAE1 SEC24B SEMA3A SEMA4C SEMA6A SEMA6B SMAP2 SRGAP1 TRIM37 TRIT1 UBA7 UBE2H UGGT2 VCP WASHC1
Column: Table8.xlsx-Sheet1-Unnamed_4

Paper: PMC12856495
